Paper: PMC5748947
Gene lists read by software from the paper's tables and supplementary files (Rummagene). Names were converted to human gene symbols, whatever the organism studied; row order is not kept.

Column: 13058_2017_927_MOESM3_ESM.xlsx-BM_vs_Tum-Gene_Symbol
Caption: We focused on clusters of 1979 unique “BM-specific” and **3**  Complete list of transcripts with significantly different expression between DTCs and primary tumors, and metastasis and primary tumor by microarray analysis. (XLSX 532 kb)
Genes (1800): SMTNL2, ODF2L, AARS2, SRPX2, KLF4, MYO7A, SOBP, COQ5, NBAS, SVEP1, MRAS, TPST1, KRTAP9-1, WNT8B, DCUN1D4, GALC, RBM38, ZBTB42, VWA3A, LTK, OR10H1, GEM, GUCA1A, FSTL4, PABPC4, GTF2F1, CYRIB, B3GALT6, UCHL1, UBE2D1, CINP, TM9SF3, SPINT1, KITLG, ASNSD1, ADAMTSL2, SEC23A, CLDN15, PRTFDC1, RIPK3, MEIS2, ACVR1B, ANXA8L1, PTGR2, PROKR2, ZDHHC7, VPS35L, MYH7B, KRTAP5-4, OR2T3, COL3A1, STMN1, RIOX2, ATG16L2, LYRM9, PNLDC1, APH1B, PPFIBP1, EVI5, DEFA6, SLFNL1, FPR1, LGALS9B, VEGFA, FANCD2OS, NLGN1, CD5L, CASZ1, MAGIX, KIR2DS1, NANOS2, TMPRSS15, CPXM2, TIPE3, OR10D3, SSTR4, PARP4, ZBTB32, LMBR1, FAM20B, RFNG, ACAP3, LHX4, NCR2, LAMC1, EML1, VMP1, BRAT1, LRCH2, DOCK3, PEX14, AP2S1, TP53TG5, C1orf50, CLMP, CYTIP, PACS2, GALNT7, MAB21L2, REG3G, HTATIP2, INSR, BICC1, HOGA1, FER, KRT20, SERPINA5, PCDH1, FOS, SCLY, IVL, CERKL, TMEM171, OPHN1, LRATD2, HLA-A, MYH10, BDKRB1, LY6K, CEACAM6, OR1N2, FBXL17, PDE6H, GOLGA6L1, NKD2, PRSS2, PLK2, TROAP, SPATC1, YBX1, PCLO, CEP57L1, KIR3DL3, RCN2, CD33, TRA2A, UNC5B, HAS2, CCDC61, SPATA18, IFTAP, SPN, CD163, SLC6A7, PCOLCE2, CFAP36, MAGEA12, AMOTL1, NBEAL2, SLC5A9, ARL2, DYNLT1, OR4D11, CD300LG, RCAN2, CNTLN, SERPINH1, CNPPD1, OR5D18, MC4R, PTGIS, IKBKE, ARHGEF10, DNAJC13, OR4Q2, RAB18, RALYL, IGSF10, TMEM182, VPS26A, DNAH11, DPT, SLC34A1, RETSAT, SIGLEC14, PABPC1L2B, APOA1, KIR2DS2, HSBP1, EMC4, AFF4, NAV3, ZNF852, FILIP1L, PRKCA, ZNF280D, DLGAP1, SLC22A11, PICALM, HEBP2, BAZ1B, ARHGEF19, C6orf136, CACFD1, INO80B, OMG, SZT2, PXDN, KDM8, CENPT, CCL26, ZNF223, SATB2, SGCB, RASSF8, ANKRD26, ASAP2, RAB3B, GPR78, CPM, UCP1, CDON, HOXC11, ZNF385D, KIN, CFAP20DC, ADAM32, PCOLCE, WNT1, PNO1, CTNND1, ADAMTS1, CORO1A, MEGF8, ERN1, CTNNB1, DLGAP3, DSG4, PODXL, LAMP1, NENF, IPO7, IL34, OR2AG1, IGF2BP3, POU5F1B, CD44, LPO, CCNQ, TCTN2, ARFGAP2, NECAB3, KAT6B, SMO, RELN, ZNF335, ZG16, WFIKKN1, C6orf15, ARAP3, MYCN, KLHDC10, MPDZ, ME1, GJD4, RASGEF1A, IGLL1, NRIP2, SIAE, DGKQ, CD53, CDH2, SLC38A6, WDR47, GABRA2, MCOLN1, OBSCN, HLA-B, PTX4, MEN1, EHD1, KRTAP5-9, TMX3, CSK, ZNF792, KRT33B, SEC14L5, FAM163B, COPZ2, BCAN, EDN2, GHSR, ATRX, SEC24D, MME, TNFRSF17, VEGFC, MAP7D3, CYSRT1, OR2M4, STXBP2, GPR15LG, OR52H1, TWF1, KIAA1549L, IL36B, WWC2, PALLD, AKAP7, SPTB, KCNK5, KRTAP6-3, AQP6, ADCY4, EFCAB12, TEAD1, OR2J2, ITGA10, PCDHB13, KCNB2, ASCL4, GABRA1, NRG3, FNDC3B, ATP6V0E1, ENDOU, KIF5A, OR10S1, DDC, ITGAX, ZBTB3, IGFBP7, RYR2, TTC16, GLT8D1, LRRC66, HAL, NBPF6, ECM1, TSPAN6, PDGFC, EPB41L3, MAGT1, ASPNAT, MLLT10, DNAAF2, SNX14, TEX29, TSPYL1, PLOD2, KRT31, KRTAP22-1, CPT1A, OR51D1, CXCL2, GALNS, SLC22A12, CRYAB, KIR3DL1, TNFRSF13B, FCRL5, CTSW, NDRG4, CALHM5, PAMR1, TBC1D8B, CYP1B1, FLYWCH1, OR5M11, LCE5A, CD52, KLHL38, OSBPL6, CHRNG, PWP2, AGAP4, KRT17, CCNF, RAI14, MMUT, HILPDA, CDRT15, CA9, LRRC74A, AKT2, TMCC3, COA3, PHOSPHO1, FAM131C, DCTN4, RHAG, DLC1, APOBEC3D, CHLSN, ZNF462, FZD4, TLR9, CHCT1, GSTO1, GAL3ST1, ARMC12, VAT1, SERPINA11, NID1, PCDHB14, KRT33A, EIF4A2, MGAT1, FANK1, HLA-DOB, SLC38A2, SPRY1, HLA-C, DYNC1LI2, OR2A4, GPRC5A, ITGA2, SEC31A, RBFOX2, PLEKHA5, AP2B1, LTBP1, VWF, YES1, PRAMEF17, POTEF, TMEFF1, POU2AF1, FGF2, ZNF502, NCALD, LAMA2, ANKDD1A, OR2H2, DEXI, CACNA1I, RNF31, STXBP1, SPI1, HNMT, CFAP107, UQCC2, USP32, ABCD2, NRP1, AGAP3, WFDC2, BCR, LRRC45, TAF1C, DMRTB1, SLC66A2, SERTAD3, IL27, FKBP1A, LIPE, NOP9, AASS, KCNH6, SLCO1A2, MFSD1, CARMIL1, URAD, LSR, ZNF135, LCP2, DGKB, MYLK2, CSGALNACT2, ALB, PRSS33, AHSP, MS4A7, TSSK2, STAM2, GALNTL6, KCNN2, FERMT2, LARP4B, KRTAP10-11, PRIMA1, FAM170A, CACNA2D2, ATP6AP2, RAB13, THBS1, VCX, IAH1, MUC7, SIX6, VIL1, VPS45, ECHDC2, ZNF142, DCXR, UGDH, BRSK1, SLC68A1, HTR3E, KRTAP10-5, C1QTNF6, CD101, REC8, GARIN6, MARVELD1, BTNL8, FADS1, SLC35F5, NELL1, SULF1, CAP2, PIK3R2, ATPSCKMT, ATP7A, TXNDC15, MYH11, TM4SF5, GNG11, CDH6, BGN, TRIM37, INSRR, ZHX3, XCR1, CORO7, LRTM2, UBE3C, TRIM14, SDSL, MT3, FMNL1, NUCB2, GRK5, HK3, ZFHX4, ACOT9, MICAL2, TMPRSS6, MYL3, CXCR1, CPLX3, CELSR3, CD8B, MAFF, TAPBP, MOGAT3, GFPT1, FGFR1, KIF26A, YJU2, NBPF14, MIIP, IL24, ADAMTS6, ITPRIPL1, ACOX3, GPX8, DAB2, VIP, ZNF641, SPOCD1, ACTA2, GOLGA8F, MXRA5, GAREM2, SH3BP5L, PTPN5, FAP, DOCK8, CDKN2D, LIX1, ERLEC1, SPARC, HSD17B2, FST, XIRP1, GATA4, CBY1, DLX5, CSTB, TSPAN9, GYG2, OSBPL8, FRA10AC1, OLFML2B, LPCAT2, LPAR1, FMNL2, COLEC12, PGS1, KRTAP4-7, MRFAP1, KCP, MBD3L3, SH3D19, IFIT5, SLITRK5, ZNF528, CRACDL, APOB, NLRX1, UGT1A1, SRPX, PLAUR, POTEM, TSPYL2, APPBP2, HMGA2, ZBTB46, CNPY4, UTS2R, ADH5, RNF186, MAPK15, FN1, PPP4R1, OR1G1, DOCK1, SH2D4A, RELL2, CPS1, ZMYM1, IKZF3, LY9, C11orf24, FADS6, SPTBN5, HNRNPM, POFUT1, ESM1, PAK1, TMEM59, PMP22, TSSC4, TEDC1, MAGI1, LRTM3, CDH15, CHD1L, GREM1, SDR9C7, OR8G5, GAB4, HTR1F, KRT26, ACTBL2, DOK3, GRIPAP1, ZBED8, DCDC2, NFU1, WLS, SEMA3A, GDAP1L1, SPATA21, SPRR2E, THEM6, DAPL1, SCTR, RHBDL2, GMFG, DNAAF4, ATXN2, ZNF106, ABCC10, PTMA, POTEE, VAC14, WASL, HGF, C17orf58, DTD2, NPR3, C19orf47, FBN2, TPO, SLC2A4, PEBP4, H3-3A, CNTD1, SLC25A5, OPN1MW, NAXE, ZNF521, KAZN, MMP1, TNFRSF1B, CWH43, ATP2A2, MAPT, GLI4, CSAD, ATXN3, LY6G6C, TIMP3, DNASE1L2, MYOM1, HEBP1, PSMC3IP, RBPMS2, SLC35A5, BCL3, WIPI1, SUN1, TPM1, FABP3, CSF2RA, ABCC6, RUNX3, MRPS33, DYNC1H1, CALD1, KIR2DL1, RNASE8, CEMIP, ZNF583, PRSS16, RAMP3, PDE4A, PLD6, PRAG1, ANO9, KLHL29, CCR6, ADORA3, CYP2D7, ABHD14B, EIF4G3, TMEM88, GABRA6, GLIPR2, TYRP1, P2RX1, EDARADD, PANK2, OR6C74, ART1, STK26, TLCD2, RGL1, ROBO1, DUSP2, FGD5, TMEM272, SLC28A1, PRMT2IP, EGLN3, NEK8, PAIP2B, KCNJ2, MRPS16, ACYP1, OSBPL1A, KCNJ12, LHFPL6, MAP3K11, ZNF804B, DCX, MID1, LYRM2, LRTM1, TYROBP, SFN, ENTPD3, TAOK1, SEC22C, DET1, PRAM1, HFE, TMEM134, SLX4, OLIG3, NINJ2, HPCAL4, UFM1, PKD1L3, PRLH, ASB16, PBX1, OR13C8, ENTREP2, SLC2A3, KIF18B, ARSK, TTC9, CDHR1, SPPL2B, AKAP19, LSMEM1, SELPLG, PASK, STAR, SEC23IP, NLN, SIGLEC10, UBE2V2, MBOAT2, SYT4, RAB34, ANPEP, CD99, MTURN, PPP2R2C, FNDC9, EFHC1, DOCK4, CXCL5, MIPOL1, SCNN1B, AQP7, SEC61A1, CMKLR2, MAMSTR, SGCD, SERPINE1, PYGO1, NBPF11, ITGA5, ATF1, CMPK2, LRP8, TEN1, PLD4, TAS2R60, ZNF25, DCN, B3GAT1, TMEM150A, RCN1, NUDT6, MSRB3, ADGRL2, GARRE1, TSPAN32, EMX2, PPP1R14D, CFAP44, CLU, KIF12, SPTBN1, ARHGAP28, GHRL, NBEA, FBLN5, LIPM, RBM10, SFRP1, PTPRT, PRKAG1, TRAPPC3, FBF1, BCL11B, HOXB6, SYCE2, SHTN1, ARFGAP3, TRAPPC1, TMEM255A, FBXO6, FXYD4, SLC36A2, ATP6V1G2, CLEC4D, POTED, GID4, IGFBP5, CARD9, PPP1R3B, RHOBTB1, C1QTNF1, IL21R, BOD1, CLN6, AP3S2, CUTA, ZNF474, MTR, POU2F2, IL6ST, TMC4, SMPDL3B, TIGD4, MTNR1A, ALDH1A3, DHX34, MPC2, DYNC1I2, OR8A1, PROS1, APOD, MCM2, POLR2J3, SCRT2, TRIM31, GLMP, FBLN1, NPTX2, EIF4EBP2, OR1L8, HNRNPAB, RNF38, PCDH11Y, KRTAP1-3, DOP1A, RFTN2, PLCE1, EMP3, TEX28, ADAM12, ATP8B3, GRM8, NPEPPS, RPS6KC1, LIMK2, SERINC1, CTDSP1, SLC39A6, MYOF, NBPF10, CTSE, YPEL4, TIPE2, THY1, EXD2, SNX24, GPR149, CMBL, LAMB1, FTL, DEFB124, EFNB1, DIXDC1, ALKBH4, ACY3, CMTM7, NCF1, SEMA5B, CDC50A, TESK2, CUBN, PAXX, WASHC3, KRTAP10-6, ADGRA3, TSPAN10, SCNN1A, SERPINA1, GTF2H1, PSD3, KRTAP5-2, HYLS1, TOE1, ZNF672, SPAG16, PRDX5, TBKBP1, MRPS17, AEBP1, TIMP2, GPBAR1, OR5J2, NCCRP1, MCCD1, POU6F2, MGST3, RGL4, PADI2, SLC35A1, EDNRA, GGCX, CES3, PDZK1IP1, ACKR3, KCNK17, IHO1, FXR1, POM121L2, HNF4A, LRIG3, ZBTB48, ZAN, CNGB3, SNX22, AFAP1L2, RPN1, GGPS1, SHOC1, ITGBL1, HPR, GPC6, KCNE5, ERCC6L, ARSJ, LRRFIP1, ZNF117, CYTH4, RAB32, PTPN6, PIR, CARF, FOXP4, HOXD13, BMPER, PREP, MMP19, CERS3, APOE, LIMK1, KCNJ5, MYO7B, ARHGDIG, DDAH1, TIMM10B, NDUFAF2, BMI1, SEMA3D, PCDH18, PTX3, PARVA, RTN4, MTAP, NBPF15, UBE2G1, EIF5A2, NUDT12, MYH4, SPATA25, SPATA31E1, MTRES1, METTL4, SEC22A, GPC3, OR52W1, SCAMP1, NOTCH2, SGIP1, SDCCAG8, LAMA4, SPIB, PIGV, LONRF3, POMZP3, FGF19, ALAS2, IRF4, WDR62, LYL1, OR2A1, CRIM1, EPS8L2, PON3, HLA-DQB2, ANKRD6, MEF2B, OR8H3, MRPL33, GBA2, ISG20, ASB11, SFRP2, FBXL2, TBX4, MINDY3, ELFN1, FERMT3, HBB, PIK3C2A, NTN4, SYN3, POM121L12, GPC5, ADAM7, LTB4R, ZFP1, SLC5A10, LRP12, PDGFRB, A1BG, SELE, ADGRD1, ZMYM4, TK1, NWD2, PIN4, CHD7, LLGL1, AP1G2, AHNAK2, NBPF9, TMTC3, SCARB2, SCUBE1, ATP6V1H, SLC38A8, CD36, PRAMEF7, CHMP1A, SOX18, KALRN, KCNJ9, WDR83, TTC24, ARMC5, DYNLL1, LMO2, FAM180A, PNMA3, INPP5J, PRKAA1, BIVM, LBH, PIP, RASAL2, MYH13, EYS, NRG1, CLCN3, NTNG1, PMF1, SGMS1, GALNT5, OSBPL7, FAM117A, GARIN4, RGS6, OVGP1, ANK3, MLEC, OR5W2, GPSM2, RIPPLY3, OR11L1, HACD3, ITSN1, YTHDF1, LRRCC1, PPCDC, SUMF2, LRRTM3, SNAPC4, FFAR2, NCKAP1L, SMIM29, PLCG2, ZC3H12D, RIMS2, ZNF276, KIF24, GALK1, NSUN7, NSFL1C, SIRT1, CIART, NNMT, GLA, CCDC66, EIF2B3, OPTC, TMED7, KRTAP4-1, DLX3, CUL9, ZSCAN30, PARVB, LRRC34, PLCB4, ROCK2, TFPI2, RAB40C, TLCD5, ALCAM, HSD17B11, IGDCC3, ITGAM, ADH1B, FAM227B, CNGB1, CNTNAP3, DDN, KHDRBS3, RORB, ZNF559, PGAM2, C12orf42, ZMYND10, CD79B, NHERF1, UVSSA, PF4, ABHD17A, RABGGTA, RXFP4, TOGARAM2, ABCC9, WASHC2C, HLCS, RETNLB, BRICD5, MAN2B2, TANC1, CD248, TTYH3, CHFR, DCPH1, KIFAP3, RXFP3, CFDP1, MYO15A, PLEK, ZNF454, TCTN1, CPD, FHIT, STX12, OR9Q2, MAP2K6, ATP8A2, FCRL4, SLC41A2, SLC4A4, MAP1B, IGSF9B, ARL4D, GK, BMP2, MAFB, XG, SPAG8, IL26, CNGA2, TNNI2, AHI1, IFT38, OR51L1, CC2D1A, KIR2DS4, GABPB2, CDC42BPG, SLN, BMPR1B, SLAMF8, AGAP5, ANXA5, RETREG2, MZF1, ABCG1, BNIP5, LMNTD2, CALCB, DNAI4, RNF213, MTMR14, RSPH14, PRR16, PRPF40B, ANXA4, PHYHIPL, INSIG1, ADAM9, DGAT2, RAB6A, CXCL11, AKR1C3, DUS1L, TECPR1, P2RY13, GRAMD1B, KLHL25, EGFL6, ABI3, FANCA, CISH, UNC93A, DEGS1, DERA, EPO, ERLIN1, CIC, CACNG2, SCD, DNAH17, DACH2, OR51G1, TMEM109, SYT16, PTGER2, SELENOW, H2BC12, URB2, EDA2R, MORN3, MIF4GD, KRTAP1-1, EXT1, TUSC3, ASF1B, PURB, LRRC14B, SH2D2A, GOLGA2, PSRC1, SLC44A2, ATP6V1C1, RAB11FIP4, SND1, VWA2, PNMA8A, SEC62, CHCHD1, ATG2B, OR10W1, KCNAB2, ARAP1, PBX4, SAR1A, SLC35B2, PDE7B, ZNF717, ACSM5, BPNT2, DENND2C, TRMT9B, RYR1, ATP13A4, PASD1, M1AP, KRTAP4-12, C8B, RWDD2B, CFAP299, SVOPL, CEACAM20, REEP3, SIGLEC1, SIT1, KLRD1, TMEM92, KLHL35, SMAD5, NUDT5, DCTN1, GPX3, ALDH4A1, CCDC97, NEK11, CAPN2, KRTAP5-6, PCDHB16, PLA2G4D, PREB, UBXN2A, CSNK1A1, DPH5, MYL10, ZMIZ2, LMLN, CHRM1, CASQ2, ARHGAP35, ZNF219, BUD31, ARHGDIB, PRR33, AKAP3, TRPM3, NFIX, EPHB1, ANKRD54, COL10A1, C1QTNF5, PTGFR, RSPO1, HSF5, HUS1, ATF5, TMEM263, KIR3DL2, FGF5, PHF8, PDGFRL, RND3, DEFA5, STRC, CFAP276, HMHB1, TSPAN4, COL5A3, TLK2, NCKAP5, AKAP12, FSD2, LASP1, CDC25A, LILRA3, GFI1, CAV2, CCDC80, ERBB3, KLF10, HBA1, AVPR2, NHLRC4, KRTAP4-9, MED26, NBPF1, GOLM2, PPP1R3C, SLPI, LAPTM4A, CYP2E1, IFT81, LAT, C2orf15, NRTN, RHPN1, INPP5D, RANBP17, PGM3, SERAC1, CNIH3, KIF5B, FAM171A2, SELP, C1QTNF12, ANXA10, TMOD4, KIF17, LEFTY2, PTPN14, NAPEPLD, ARMCX1, VENTX, FOXH1, SCML4, OR56B1, GRIP1, FAAH2, MAB21L3, SPATA2, VPS53, ZNF408, TFG, NF1, CLDN11, CMKLR1, OR4K2, SEMA4B, CHUK, MYO1D, DCLK2, GLI3, STAB1, MYO1A, KCNMA1, TRIM71, ADIRF, PIWIL4, GLIPR1, ACHE, SLC26A1, HTR3C, DOT1L, LIMA1, ADH1C, KANK4, MROH2A, WFDC13, STAT2, DIAPH2, PTPN20, ARID5A, FMN2, YIPF5, CYP46A1, SRGAP2, PTPRO, VAMP3, PRAMEF10, RBPJ, SMTN, PRSS12, CDC42BPB, CTNNA2, LY6G6D, TP73, LRRC56, ZNF629, BLNK, CD55, NPAS3, FTH1, OSR2, PSG5, NAXD, DPF3, AGAP2, NCKAP1, ITGB2, LDB2, MED12L, TMEM47, TRAPPC14, SLC2A13, SNAI1, SASH3, CCL18, GAS2L2, CPTP, HERC4, SEC22B, GLIS3, C10orf71, SPRED2, EDNRB, CCDC177, FBXL18, TRIM26, COL1A2, SLC35B4, FAM32A, MEIS1, VPREB3, THBS3, PXDC1, ABI3BP, NDUFS7, FIGLA, RAPGEF5, AXIN1, CDSN, NPHP4, RGS17, YIPF6, SLC25A53, SLC7A8, MBD3L2, SLC17A1, MAPK8IP1, DNAJC6, HOOK3, LDAF1, FEV, AMPD3, BRD1, IKBIP, VEGFD, CATSPERT, KIF21B, SEC14L3, OR2A5, ZNF157, HOXC13, H2AC16, HMCN2, VAT1L, ZNF628, INSC, CYP2C19, RNF43, ARL2BP, TMEM87B, UNK, ACSF3, PGBD5, KRTAP5-7, AGFG2, SP7, IL36A, UGT3A2, ZCWPW2, MICA, WNT5A, RBP5, SLC6A5, KLC4, MET, CACTIN, SOAT1, TNR, CHMP4C, IWS1, KIR2DL3, CCN2, LAYN, APOL3, SIGLECL1, HNRNPH3, ARID1A, SLC17A5, LYPD6, RABGEF1, ADK, CD9, TMEM50B, ANTXR2, IL4, HACD2, TM4SF19, IRX1, HYCC1, ARFIP1, MFAP4, GAA, HYAL2, NEB, CA14, OTOG, LARS1, PIWIL3, CST4, CDC42BPA, OR6Q1, KMT2A, KMT2C, P4HA1, JCAD, JAKMIP1, CABLES2, TSPO2, FABP6, PCCA, EWSR1, TTLL12, TMEM14C, IGF1R, PLPPR4, LRP2, FRMPD3, FXYD6, CD6, CNIH4, GJB4, HECTD2, SLC6A15, HEXB, CDH11, CCDC183, ANLN, ASCL5, NRROS, PXK, MORF4L2, FLRT2, ARL1, ZSCAN31, RRP9, VANGL2, KAT2A, CFAP65, TRIM35, LXN, NLRC5, CPZ, ACTL6B, AWAT1, SLK, EPSTI1, G6PC2, HOXC6, SCRIB, VASN, SLC26A11, RBFOX1, CKMT1A, TMEM65, CPVL, BACH1, NKX1-2, GLT8D2, MIA2, MGAM, CAST, CAPS2, URM1, RP9, CALR, ZNF197, MECOM, HMX1, SLC7A5, KRTAP24-1, MMP17, RAP1GAP2, OR2T34, FAT1, SLC29A3, KRTAP4-11, OR7G3, FLT1, CDH13, KRTAP8-1, KRIT1, PSD4, TSNAXIP1, ATP5MF, KBTBD2, PLIN1, BPY2, ZNF704, CHD3, TOX2, CDS1, TMEM106B, DPYSL3, CTTNBP2NL, KRTAP27-1, ZNF778, GRIK2, LY6D, CYP39A1, ARMH3, KRTAP5-11, DCBLD1, CDH10, IRF5, LHCGR, NAA60, NADK, OPTN, PTPRC, ZSCAN5B, KLF6, TBCK, PCDH10, PNPLA8, ZRANB1, PHF20, FAM114A1, POLG, SLC14A1, CLGN, ALDH18A1, WDFY4, NTF4, ATP1A3, MICOS13, MAP4K3, WDR13, MTFP1, RIMS3, ZC2HC1A, EFNB2, CACNA1D, COG5, CFH, KRT5, ANXA8, FAM20A, OR4C6, TMEM38A, ZDHHC1, LDHAL6B, DDX3Y, STON1-GTF2A1L, BEX5, HBA2, FAM177A1, KIF19, CD300E, OAS1, NKX2-6, TAF13, CD302, PTH1R, ZFP28, ENHO, TUBB1, CISD1, TCEA3, LYPD6B, TRIM3, OR14I1, ARMCX4, HMCN1, AGAP9, PLCG1, KBTBD12, RABEP2, TEX261, EHBP1, CD19, ARMC9, KBTBD13, SLC9D1, ICOSLG, DUSP16, ZMYND11, CABP7, B4GALNT2, PLA2R1, ZDHHC18, PHLDB2, SLC25A37, ZSCAN2, OSM, ADAMTS20, STOML1, FGD4, TSHZ3, HACD1, CEACAM21, MUC3A, PER3, TSLIG3A, IFRD2, TRPM5, ANGPT4, TUBA4B, TMEM196, TUBA8

Column: 13058_2017_927_MOESM3_ESM.xlsx-Met_vs_Tum-Gene_Symbol
Genes (368): ODF2L, ABCC9, HAS2, PARVA, ARMCX1, ZNF385D, LIMK1, TIMM10B, GLIS3, APOM, CAP2, ADGRG6, POTED, TFPI2, MXRA5, SVEP1, MAP1B, MED12L, ST8SIA6, ANPEP, FGA, RASSF8, PPRC1, LRP8, PHC1, FBN2, NOTCH2, CXCL2, CAV2, EPB41L3, XG, DPYSL3, C3, CDH11, ITGBL1, ARMC9, HMGA2, TEX29, CYRIB, FAM180A, CSAG2, C14orf39, TRIM68, PTPN14, STON1-GTF2A1L, TMEM182, ZMYND11, DOCK4, CTTNBP2NL, SH3D19, COL1A2, ADAMTS1, ITGA2, ARHGAP28, CNTNAP3, NTNG1, PCOLCE2, PARD6B, SLC9D1, CT45A5, SERPINA3, PCDH18, VEGFD, RAB3B, GPC3, GREM1, SHOC1, ANKRD18B, ACSS3, MRFAP1, KIAA1549L, SPTLC3, ADGRV1, NPR3, NEK11, GOLGA3, HILPDA, WLS, IGF2, C2orf15, DSP, DCT, ZSCAN31, RND3, DNAJC12, NDST4, SRPX, THY1, FHIT, DCDC2, TCEA3, AK4, TPST1, TUBB1, LRIG3, THBS1, ZNF502, CNIH3, DLC1, MYH4, PRR16, PHKA1, OLFML2B, SPAG16, GRIA4, EMX2, DDX3Y, CFAP53, LRRTM3, LEF1, CSTA, ABI3BP, GALNT5, TMEM171, PAMR1, CPS1, HTR1F, TRIM26, URB2, FABP1, TOM1L1, GLT8D2, FABP6, CFAP299, MS4A4A, AHNAK2, AP2S1, AGR2, BOD1, OR51B4, MEIOB, SLPI, PPARGC1A, CATSPERT, CCDC170, BMPR1B, SLC14A1, CPE, TATDN2, GAGE12I, B3GALT6, CDH6, ADIRF, EVC2, APOA2, COPZ2, EXT1, CPXM2, CALHM5, RAB27B, FN1, TMEM65, RELN, HOXC6, FGF5, CIART, SERPINA7, FMN2, FGG, KCNMA1, BEX1, GAL, DYNC1LI2, PCDH10, KLF6, CD36, CD1B, THBS3, ACTA2, MAFF, SLC6A15, HOXB6, FGF1, CA14, HGD, AREG, DCN, BCHE, STAT2, KRT19, FBLN5, OSR2, EDA2R, CT45A3, PLA2R1, GNG11, FAP, EXD2, NDUFB7, TSHZ3, CLMP, CMKLR2, ADGRL2, FAT1, TFF1, CNGB3, FMNL2, TEAD1, KLF4, BICC1, ALDH1A1, SGCD, PRSS12, DNAH12, SPP1, AZGP1, CEMIP, SFRP1, BMPER, PDE1A, CYP1B1, APOB, ADAM12, RORB, CCN2, DUSP16, CXADR, FAM3B, SOX5, TYRP1, GEM, MME, ALB, CHMP4C, SHTN1, ANKRD20A1, ECM1, NDST2, SPAG7, SLC7A8, ADH1B, FAM20A, PARP3, TYR, GPC5, EMP3, LAMA2, APH1B, AKR1C3, PANK1, MMP19, MYH13, TEX261, OR2M4, PDE3A, DDAH1, WASL, PCP4, MTAP, MYOF, POTEF, NAV3, ANXA10, RAB13, BAMBI, PIGV, PTX3, CD24, SGCB, GLI3, ADAM32, HDGF, PAIP2B, GAGE12G, LAMA4, LTBP1, POTEE, IFTAP, TTR, ADCY4, ARSJ, USP44, PDGFC, GLMP, USP9Y, TMPRSS15, GDPD1, PTPRZ1, PTGER2, RFTN2, HGF, MMP1, JCAD, CLDN11, TBC1D8B, CCL20, LPAR1, CT45A2, SEMA3A, BDKRB1, CPB2, SEC24D, FABP3, BTBD3, DNAH11, PTGFR, DPT, PTGIS, ALDH1A3, SULF1, PIP, CHD7, ITGA10, FNBP1L, MYO1D, DNTT, EGLN3, SCG3, FAM114A1, CAPN5, CERS3, PLCE1, SERPINA1, GPKOW, MAL2, RHAG, KIF21B, GRK5, PRKAA2, ZFHX4, PDGFRB, GYPA, POFUT1, OR51B5, WIPI1, ZNF749, SPTSSB, SGIP1, DNM1, ZCWPW2, CD248, HAL, PDGFRL, L1TD1, CGA, PACSIN2, OSBPL6, SERPINB2, PELO, SRPX2, CCDC80, ZNF583, ZHX3, COL3A1, PVALB, NRP1, PSG5, ALX1, PRTFDC1, TIMP3, FANK1, DNAH14, AGR3, PHYHIPL, LHFPL6, GLIPR2, TSPAN8, APOH, GAGE12B, LAMB1, FBLN1, RPS4Y1, FAAH2, GAGE12J, POTEM, LRCH2, CPVL, NPAS3

Column: 13058_2017_927_MOESM1_ESM.xlsx-Sheet1-Taqman_gene_expression_assays_used
Caption: Retroscript (Ambion) kit with random hexamers. Resulting cDNA was diluted to an equivalent of **1**  Assay ids of the Taqman probes used in the study. (XLSX 9 kb)
Genes (11): GSC, FOXC2, ALCAM, ITGB1BP1, VPS26C, STAM2, ITGB3BP, SNAI1, CD44, KRT19, GNL3
